Paper: PMC6000102
Source: Rummagene, which extracts columns of genes from supplementary tables. Genes are given as human symbols even where the study used another organism, and not in the table's order.

Column: zgfazz-17-6-437.nxml--Gene
Caption: 与CD133-细胞相比，CD133+肺腺癌细胞在84个检测的耐药基因中表达差异达两倍或以上的有31个，占36%（31/84），其中30个基因表达上调，1个基因表达下调，表达差异最为明显的基因是RARG与ESR2，它们的表达水平分别上调或下调了8.93倍和2.52倍（**表 2**  CD133+与CD133-肺腺癌细胞表达差异2倍以上的肿瘤耐药基因Differentially expressed drug-resistant genes between CD133+ and CD133- cellsRARGTPMTGSK3αCDKN2DMVPRELBRXRBNFKBIBELK1PPARβ/δBRCA2ABCC6CYP2C19ERCC3CYP2D6MYCIGF2RESR2CCND1TP53APCABCC2RB1BAXPPARαABCC1ARNTBCL2L1METCYP2E1TNFRSF11A
Genes (7): CYP2C19 CYP2D6 CYP2E1 GAPDH IGF2R MET RARG

Column: zgfazz-17-6-437.nxml--Gene_symbol
Genes (28): ABCC1 ABCC2 ABCC6 APC ARNT BAX BCL2L1 BRCA2 CCND1 CDKN2D CYP2C19 CYP2D6 CYP2E1 ELK1 ERCC3 ESR2 IGF2R MET MVP MYC NFKBIB RARG RB1 RELB RXRB TNFRSF11A TP53 TPMT
